Paper: PMC4061062 (part 2 of 2)
Gene lists read by software from the paper's tables and supplementary files (Rummagene). Names were converted to human gene symbols, whatever the organism studied; row order is not kept.

Column: pone.0100088.s003.xlsx-FR20vBaseline-hgnc_symbol
Genes (1206): ABCA9, ABCC2, ABCC3, ABCC4, ABHD5, ABHD6, ABLIM2, ABRA, ABTB2, ACACA, ACACB, ACE, ACHE, ACKR1, ACSF2, ACSS1, ACSS2, ACTA1, ACTC1, ACTN2, ACTR3B, ACVR1C, ADAM28, ADAM33, ADAMDEC1, ADAMTS8, ADCY2, ADGB, ADGRF3, ADGRG6, ADGRV1, ADH4, ADH7, ADHFE1, ADORA1, ADRA1D, ADRA2C, AFP, AGMAT, AGXT, AHCYL2, AK1, AKAP6, AKR1C1, AKR1C2, AKR1C3, AKR1C4, AKR1C8, ALB, ALDH1A1, ALG8, ALG9, ALK, ALOX15, ALPK2, AMBN, AMOT, AMOTL1, AMPD1, AMPD3, ANGPTL4, ANK1, ANK2, ANKRD1, ANKRD13C, ANKRD2, ANKRD23, ANKRD29, ANKRD33, ANKRD33B, ANO10, ANO5, ANXA5, APOA4, APOC4, APOD, APOH, AQP4, AQP7, ARHGAP10, ARHGAP23, ARHGAP6, ARHGEF9, ARID5A, ARL6IP5, ARMH4, ARPP21, ARRDC2, ART1, ART3, ART4, ART5, ARVCF, ARX, ASB11, ASB15, ASB2, ASB4, ASB5, ASIC4, ASNS, ASPM, ATF4, ATOH8, ATOSA, ATP10A, ATP1A2, ATP1B4, ATP2A1, ATP2B3, ATP2B4, ATP6V0D2, B3GNT4, BAAT, BCAS4, BCAT1, BCAT2, BDKRB1, BEST3, BFSP1, BIN1, BIRC3, BMP10, BMPR1B, BNIP5, BTBD1, BTNL9, BZW2, C10orf71, C19orf12, C19orf47, C1QTNF9, C1QTNF9B, C1orf21, C2CD2, CA11, CA12, CA3, CA4, CACNA1S, CACNA2D1, CACNB1, CACNB2, CACNG1, CACNG6, CADM2, CALB1, CAMK2A, CAND2, CAP2, CAPN3, CAPN6, CARD10, CARF, CARMIL3, CASP8, CASQ1, CASQ2, CASZ1, CAT, CAVIN4, CBFA2T3, CBLC, CBR3, CBX4, CCDC110, CCDC136, CCDC141, CCDC152, CCDC160, CCDC180, CCDC183, CCDC190, CCDC69, CCDC85A, CCL27, CCL8, CCNB3, CCNE2, CD36, CD68, CD83, CD99L2, CDC25C, CDC42EP2, CDC6, CDH13, CDH15, CDH23, CDHR1, CDK5R1, CDNF, CDT1, CEACAM16, CEBPA, CENPF, CEP15, CEP85L, CFAP20, CFAP263, CFAP57, CFL2, CGB1, CGB2, CGB5, CGB7, CGB8, CGREF1, CHI3L1, CHODL, CHRM1, CHRNA1, CHRNA10, CHRNB1, CHRND, CIDEC, CILP, CIRBP, CITED4, CKMT2, CLCA2, CLCN1, CLDN11, CLDN4, CLDN6, CLEC18A, CLEC18B, CLEC18C, CLIC5, CLIP4, CMKLR1, CMKLR2, CMYA5, CNKSR1, CNTNAP5, COBL, COL17A1, COL8A1, COL9A2, COMP, COQ10A, COX6A2, COX7A1, CPNE9, CPXM1, CRABP1, CRABP2, CREB3L3, CRIM1, CRIP3, CRYAB, CRYBG3, CSRP3, CST6, CTF1, CTSK, CUEDC1, CUX2, CXCL1, CXCL10, CXCL2, CXCL3, CXCL9, CXCR6, CYP1A1, CYP1A2, CYP2B6, CYP2C18, CYP2C19, CYP2C8, CYP2C9, CYP4F3, CYP4V2, CYP7A1, CYTH4, DAO, DDIT4L, DDO, DEFB1, DENND2D, DERL3, DES, DESI1, DGKD, DHRS11, DHRS13, DHRS3, DHRS4, DHRS4L2, DHRS7C, DIO1, DIO3, DIP2C, DIPK2A, DIPK2B, DISP3, DMGDH, DMP1, DNAAF6, DNAH1, DNAH10, DNAH11, DNAJA1, DNAJA4, DNAJB1, DNAJB5, DNAJC6, DNASE1L3, DNM3, DOCK5, DOK5, DRP2, DTL, DTNA, DUSP26, DUSP29, DUSP3, DUSP4, DYNLL1, DYRK2, DYRK3, DYTN, EBF1, EBF3, EBP, ECE2, ECM2, EDARADD, EFHD1, EFHD2, EFNA2, EGLN3, ELAPOR2, ENAH, ENDOD1, ENO3, ENTPD5, ENTREP1, EPDR1, EPHA2, EPHB2, EPM2A, EPO, EPS8L1, ERI2, ERLIN1, ESCO2, ETNPPL, EXD3, F2RL2, FA2H, FABP3, FADS1, FADS3, FAIM2, FAM107A, FAM131B, FAM131C, FAM13A, FAM180A, FAM20A, FAM234A, FASN, FAXDC2, FBXO30, FBXO32, FBXO40, FCRL3, FERMT1, FEV, FGA, FGF12, FGF13, FGF21, FGF23, FGF9, FGFR3, FHIP1A, FHL1, FHL3, FHL5, FHOD1, FHOD3, FILIP1, FITM1, FKBP1B, FKBP5, FLNC, FLT3, FLYWCH2, FMO1, FN3K, FNDC5, FOLH1, FOSL2, FOXO1, FOXO3, FRAS1, FRY, FST, FXYD1, FYB2, FZD10, FZD7, FZD9, G0S2, GABRP, GADD45B, GADD45G, GALNT12, GALNT15, GALNT16, GALNT18, GALP, GANC, GAREM2, GARNL3, GAS6, GATM, GCLC, GCM1, GDF1, GDPD2, GFI1, GFM2, GFPT2, GFRA2, GGT5, GIPC2, GK5, GLDN, GLUL, GMFB, GPAM, GPC1, GPCPD1, GPD2, GPER1, GPR132, GPR15, GPR153, GPR39, GPRIN3, GPT, GPX2, GRAMD1C, GRAP2, GRIK4, GSR, GSS, GSTT1, GSTZ1, GUCA2A, GULP1, GYG1, GYS2, HACD1, HARBI1, HAS1, HBB, HBD, HBEGF, HCAR2, HCAR3, HCN3, HHATL, HIVEP1, HIVEP2, HJURP, HK2, HKDC1, HMCN1, HMGCR, HMGCS1, HMGCS2, HOMER2, HOMER3, HOXD8, HOXD9, HR, HRC, HRG, HS3ST2, HS6ST2, HSBP1L1, HSD17B13, HSPA4L, HSPB1, HSPB3, HSPB8, HSPH1, HTATIP2, HYAL1, IDO2, IFNW1, IFRD1, IGDCC4, IGFALS, IGFBP1, IGFN1, IL17RD, IL18, IL33, IL34, IL6R, IL9R, IMPA2, INHBA, INHBE, INPP4B, INPP5A, INSIG1, INSYN1, INSYN2A, IRX3, ISG20, ITGA2, ITGB6, ITGBL1, ITIH4, ITPKA, JCAD, JPH1, JPH2, KBTBD12, KBTBD8, KCNA5, KCNA7, KCNAB3, KCNB1, KCNC1, KCNC4, KCNE3, KCNH2, KCNH4, KCNIP1, KCNIP3, KCNJ11, KCNJ3, KCNMA1, KCNN3, KCNQ5, KHDC1, KHDC1L, KHK, KIAA0408, KIAA0513, KICS2, KIF24, KIF2C, KIF3C, KIF5A, KLF10, KLF13, KLF5, KLF9, KLHDC8A, KLHL29, KLHL30, KLHL31, KLHL40, KLHL5, KLKB1, KLRG1, KMO, KRT18, KRT8, KSR1, LAMC2, LARGE2, LARP6, LBP, LCN2, LDB3, LEAP2, LGALS2, LGALS3, LGI1, LGI4, LHB, LIMA1, LIPE, LIPG, LIPK, LIPN, LMCD1, LMO3, LMO7, LMOD2, LMOD3, LONRF3, LPGAT1, LPIN1, LPO, LRAT, LRP3, LRP8, LRRC2, LRRC38, LRRC39, LSS, LTBP2, LTC4S, LUM, MACROD1, MAFB, MAFF, MAMDC2, MAMSTR, MAP1LC3A, MAP2, MAP2K6, MAP3K15, MAP3K7CL, MAP7D2, MAPK4, MAPT, MAS1L, MAST3, MAT2A, MBOAT2, MCC, MCOLN2, MEDAG, MEF2C, MEF2D, MESP1, MESP2, METTL24, METTL27, MFAP2, MFAP5, MICAL2, MICAL3, MICU3, MID1IP1, MISP, MLC1, MLF1, MLKL, MLLT11, MLLT3, MLXIP, MLXIPL, MMD, MME, MMP1, MMP11, MMP15, MN1, MNS1, MOCOS, MOGAT2, MOXD1, MPDZ, MPO, MPZ, MPZL2, MSRB3, MTCL1, MUSK, MYBPC1, MYBPC2, MYBPH, MYCN, MYF5, MYF6, MYH1, MYH13, MYH2, MYH3, MYH6, MYH7, MYH7B, MYL1, MYL10, MYL11, MYL2, MYL3, MYLK2, MYO18B, MYO1B, MYO7B, MYOC, MYOD1, MYOG, MYOM2, MYOT, MYOZ1, MYOZ2, MYPN, MYPOP, NALF2, NAPSA, NCAM1, NCKAP5, NCMAP, NEB, NES, NEURL1, NEURL2, NEXN, NFE2L1, NFIA, NHSL1, NMRK2, NNMT, NOCT, NOD1, NOS1, NOS2, NOTO, NOX4, NOXRED1, NPHP1, NPSR1, NPTX2, NQO1, NR0B2, NR4A2, NR4A3, NRCAM, NREP, NRG4, NT5C1A, NT5M, NTF4, NUDT14, NUDT4, NUFIP1, NUGGC, NUP62CL, OAF, OBSCN, OGDHL, OGN, OLFM1, OLFM3, OLR1, OMD, ONECUT2, OPHN1, ORM1, ORM2, OSBPL10, OSBPL6, OSMR, OSR2, OXCT1, P2RX5, P2RX6, P2RY1, P2RY10, PACSIN3, PADI2, PAH, PAK1, PALM2AKAP2, PALM3, PANX2, PARD6B, PARP3, PASK, PBLD, PCDH17, PCDHGA6, PCSK5, PCSK6, PCSK9, PDE4B, PDE4C, PDE4D, PDE7A, PDK4, PDLIM3, PDPN, PDPR, PDZK1IP1, PDZRN3, PEA15, PEBP4, PER1, PER2, PEX11A, PFKFB1, PFKM, PGA3, PGA4, PGA5, PGAM2, PGD, PGM3, PGP, PHKA1, PHKG1, PHLDA2, PHOSPHO1, PHYHIPL, PI15, PI16, PIGB, PIK3IP1, PIMREG, PINK1, PITX2, PITX3, PIWIL2, PKDREJ, PKIA, PKM, PKNOX2, PLAAT1, PLAUR, PLB1, PLCB4, PLCD4, PLEKHB1, PLEKHG6, PLIN1, PLN, PLPP2, PLPP7, PLXDC1, PLXNA2, PM20D1, PMAIP1, PMEPA1, PMM1, PNPLA2, POPDC1, POPDC2, POPDC3, PPARD, PPFIA4, PPP1R12B, PPP1R14C, PPP1R15A, PPP1R1B, PPP1R3A, PPP1R3B, PPP1R3F, PPP1R3G, PPP3CC, PRDM8, PRDX1, PRELID2, PRF1, PRKAG2, PRKAG3, PRKCQ, PRKG1, PRKN, PRKX, PROB1, PROM1, PROM2, PRRX1, PRSS53, PRSS54, PRSS56, PRUNE2, PRXL2B, PSEN2, PSMC3IP, PSMD5, PTGER3, PTGFRN, PTGR1, PTPRN, PTPRZ1, PTTG1, PTTG2, PTX3, PUSL1, PVR, PYGM, R3HDML, RAB27B, RAB30, RAB3D, RAB3IP, RADIL, RAMP1, RANBP3L, RAPH1, RAPSN, RARB, RASA3, RASA4, RASA4B, RASGEF1A, RASGRF2, RASSF5, RAVER2, RBFOX1, RBM20, RBM24, RBM38, RBM47, RCAN2, RCCD1, REEP1, REL, RET, RETREG1, REXO2, RFLNA, RGCC, RGMA, RGMB, RGS10, RGS3, RGS4, RHBDL3, RHOBTB1, RHOQ, RHPN1, RHPN2, RILPL1, RIMBP2, RIMKLB, RIPK4, RNF157, RNF39, RORC, ROS1, RPE, RRAGD, RTKN2, RTN4R, RUNX1, RUSC2, RYR1, S1PR3, S1PR5, SACK1D, SACK1F, SAMD14, SAMD3, SAMD4A, SARDH, SBK1, SBSN, SCARA5, SCD, SCML1, SCN1B, SCN4A, SCN4B, SCUBE1, SCUBE2, SDK2, SEC14L3, SELENOI, SEMA3A, SEMA4D, SEMA6C, SERPINA6, SESN2, SFRP2, SGCA, SGCB, SGCD, SGCG, SGK1, SGO2, SH3BGR, SH3BP2, SH3RF2, SHISA2, SHROOM1, SHROOM3, SIDT1, SIK1, SIX1, SIX2, SIX4, SKA2, SLC10A1, SLC12A2, SLC13A5, SLC15A2, SLC16A14, SLC16A9, SLC17A4, SLC1A1, SLC22A16, SLC25A25, SLC25A4, SLC25A48, SLC27A6, SLC2A4, SLC2A8, SLC35D1, SLC35F1, SLC35G2, SLC37A2, SLC41A1, SLC47A2, SLC51A, SLC5A10, SLC6A20, SLC6A6, SLC7A9, SLC8A3, SLC9A2, SLC9A5, SLCO3A1, SLCO5A1, SLFN11, SLFN13, SLX4IP, SMAD9, SMAGP, SMARCD3, SMIM5, SMTNL2, SMYD1, SNTA1, SOBP, SOCS2, SORCS1, SOX11, SP4, SPACA1, SPAG9, SPATA31D1, SPDEF, SPDYA, SPEF2, SPEG, SPINK5, SPIRE2, SPP1, SPRY2, SPSB3, SPTB, SQLE, SRL, SRPK3, SRXN1, SSPN, ST6GALNAC1, STAC3, STAMBPL1, STAR, STC2, STIMATE, STIMATE-MUSTN1, STRIP2, STS, SULF2, SULT1B1, SUOX, SUSD4, SYCE2, SYN1, SYNC, SYNE3, SYNE4, SYNM, SYNPO2, SYNPO2L, SYPL2, SYT12, SYT9, SYTL4, TACC2, TAT, TBC1D4, TBX15, TBX18, TCAP, TCF15, TCF19, TCP11L2, TECRL, TECTA, TENM4, TENT5B, TF, TGFA, TGFB2, THBS4, TIAM2, TIMELESS, TINAG, TJP3, TLN2, TLNRD1, TLR8, TM7SF2, TMC7, TMED6, TMEM117, TMEM125, TMEM144, TMEM171, TMEM182, TMEM198, TMEM255A, TMEM266, TMEM38A, TMEM45B, TMEM51, TMEM52, TMEM9, TMEM91, TMOD1, TMOD4, TNC, TNFRSF11B, TNFRSF9, TNK1, TNNC1, TNNC2, TNNI1, TNNI3, TNNT1, TNNT2, TNXB, TOB1, TOGARAM2, TP53I3, TP53INP1, TP73, TPM1, TPM2, TPPP3, TPTE, TPTE2, TRAIP, TRAK1, TRDN, TRIB3, TRIM15, TRIM55, TRIM63, TRIM72, TRNP1, TRPM2, TRPM3, TRPM8, TSC22D1, TSC22D3, TSPAN1, TSPO2, TTBK2, TTC21A, TTC8, TTC9, TTR, TUBA1C, TXLNB, TXNIP, UBE2D4, UBE2QL1, UCN3, UCP3, UGDH, UGT1A1, ULK1, UNC45B, UPP2, UROC1, USH1C, USP13, USP28, VEGFD, VGLL2, VIL1, VIPR1, VLDLR, VMO1, VPS37B, VWA1, VWF, VXN, WBP1L, WDR86, WHAMM, WIPF3, WIPI1, WNK2, XIRP1, XK, XPNPEP1, XPNPEP2, XYLT1, YBX3, YIPF7, ZBTB16, ZBTB21, ZBTB47, ZDHHC2, ZFAND5, ZFP37, ZFYVE28, ZIC1, ZMYND15, ZNF106, ZNF385D, ZNF454, ZNF503, ZNF614, ZNF827

Column: pone.0100088.s001.xlsx-Baseline-hgnc_symbol
Caption: CPF compared to FS except 2 genes at FR20 versus baseline (CHKA and GCK) (**Supplementary File 1**)  List of genes differentially expressed between Carbohydrate Prefed and Fasted animals at Baseline and FR2, FR8 and FR20 vs. Baseline.(XLSX)  Click here for additional data file
Genes (68): ACTC1, ACTN2, ANKRD1, ANKRD23, APOD, ART3, ASB5, CAP2, CAPN3, CD36, CHKA, CKMT2, CLIC5, CMYA5, DENND2C, DES, DIO2, ENO3, FAM234B, FGF21, FHL1, FLNC, GCK, GPAM, HK2, INHBA, LMOD3, MYBPC1, MYBPC2, MYOM1, NADK2, NEB, NEXN, NOSTRIN, OLFM1, OTUB2, OXCT1, P2RX5, PAQR7, PAQR9, PDLIM3, PKIA, POPDC1, POPDC3, PYGM, RETREG1, RNF157, SGCB, SHROOM3, SPTB, SRPK3, STAC3, STIMATE, STIMATE-MUSTN1, SYNPO2, TACC2, TCAIM, TCAP, TMOD4, TNNT1, TPM1, TPM2, TSC22D1, TTC9, UNC45B, VPS37B, XIRP1, ZSCAN16

Column: pone.0100088.s001.xlsx-FR2vBaseline-hgnc_symbol
Genes (13): ACTC1, ANKRD1, ASB5, DES, ENO3, FHL1, FLNC, HK2, MYBPC1, RNF122, SPTB, SRPK3, XIRP1

Column: pone.0100088.s001.xlsx-FR8vBaseline-hgnc_symbol
Genes (29): ACTC1, ACTN2, ANKRD1, ANKRD23, ASB5, CAP2, CAPN3, CLIC5, DES, ENO3, FHL1, FLNC, GPD2, MYBPC2, NEXN, OLFM1, OLFML2B, PDLIM3, PKIA, PYGM, SRPK3, STAC3, STIMATE, STIMATE-MUSTN1, SYNPO2, SYNPO2L, TPM1, TPM2, TTC9

Column: pone.0100088.s001.xlsx-FR20vBaseline-hgnc_symbol
Genes (30): ACTC1, ACTN2, ANKRD1, ASB5, CAP2, CHKA, CKMT2, CLIC5, CMYA5, DENND2C, DES, ENO3, FHL1, FLNC, GCK, HK2, JPH2, MYO18B, NEXN, OLFM3, PDLIM3, PKIA, SPTB, SRPK3, STAC3, STIMATE, STIMATE-MUSTN1, SYNPO2, TPM2, TTC9
